Paper: PMC9025930
Source: Rummagene, which extracts columns of genes from supplementary tables. Genes are given as human symbols even where the study used another organism, and not in the table's order.

Column: jpm-12-00646.nxml--Receptor
Caption: The following chemokines were investigated: eotaxin, MIP-1α, MCP-3, ENA-78, TARC, PARC, and IP-10 (**Table 1**)  Source and function of analyzed chemokinesCCR3CCR1, CCR5CCR1, CCR2, CCR3CXCR2CCR4CCR8CXCR3
Genes (5): CCR4, CCR8, CCR3, CXCR3, CXCR2
